Source: Rummagene, which extracts columns of genes from supplementary tables. Genes are given as human symbols even where the study used another organism, and not in the table's order.

Genes (50): DVL2, NCOA1, EXOC3, IL15, FGF9, R3HDM1, TFIP11, PCSK4, GPR50, ITPR3, KLHL3, SPOCK1, CD5, ADRB2, THPO, MC1R, RPL15, CABIN1, CDHR4, MON1A, EMD, MST1R, GNA14, PIK3CB, RDH5, SLC38A3, HEYL, RXFP2, LEMD3, APOF, VPS13A, FGF1, SLC2A4, PDHB, SAR1B, CNGB1, DNAH2, ASNS, IFNAR2, TPM2, SLC29A1, FOXC2, RNF123, HSPA9, HSPA4, RELA, IP6K1, STAT5B, VAMP7, LCT
Column: main.nxml--Gene
Caption: the populations, including morphological and production traits (e.g., adaption, coat color, meat traits, etc.) (**Table 3**)  Candidate genes putatively selected affecting phenotypes in cattleMinnan cattleVPS13AGNA14KLHL3DVL2HSPA4GPR50FGF9MON1AMST1RDNAH2LCTTHPOSAR1BIFNAR2HSPA9CD5VAMP7IL15FOXC2TPM2CNGB1R3HDM1PIK3CBFGF1ADRB2PDHBSLC2A4PCSK4SPOCK1CABIN1SLC38A3EXOC3STAT5BEMDMongolian cattleMC1RRXFP2CDHR4IP6K1RNF123LEMD3NCOA1APOFHEYLSLC29A1TFIP11ASNSRPL15RELARDH5ITPR3

Genes (816): CATSPER3, RBBP5, TRABD2B, ZDHHC20, DVL2, RNF111, CDKN2C, CARD11, FAM151A, SRSF10, PIK3R5, FLNA, SYN3, AZIN1, RBP1, TRPC4, RIMS3, FOXI2, CDC42BPG, SPSB4, CUL4B, CEP85, ATP6V0A1, TEAD1, TACC1, NR1H4, ENO3, HSD17B1, CAMKMT, DUS1L, GABRE, EIF2B5, ANTXR1, EFNA2, ADAM2, MRPL49, KIF3C, IK, TMEM63B, PASD1, MFSD6, NAGLU, DIPK1A, YEATS2, YWHAH, ATP6AP1, EPHX4, FRMD7, LGALSL, CEP72, DCAF5, SUGCT, RANGAP1, ZBTB25, NELFCD, SPATA24, CHD8, GABRD, CXCR4, BCAP31, CTH, NTN1, PYGB, MRTFA, THPO, CIMAP1D, RECK, KRT75, RPS14, MAMLD1, NEUROG3, PRR32, DNAJB5, KIDINS220, SLC39A14, EIF4G1, CSNK2A2, CLCN2, LRRC42, DOCK4, UBE2W, FOXJ3, SOX15, PLEKHA2, DSTYK, RPAP2, FMR1, SIAE, GNB1, KPNA6, LIMD1, SLC2A4, SH3BGRL3, UQCR11, OTUD7B, SLC35E1, KLHL3, NPAS1, GPS1, FAU, CD3G, MTHFD1, FXR2, KMT2A, RPP14, CMC4, VGLL4, TRIP13, CLEC10A, CT83, PRRC2B, TMEM61, ADAM9, GRIN1, CABIN1, ADGRG4, REEP6, DIAPH1, SSR4, CDC5L, KLK12, EDN3, SBF2, MATR3, SLC1A3, CCDC42, BCL9L, CTSB, REXO1, MACROH2A1, SRP68, ZMAT2, COL15A1, YBX2, KIF1C, DNASE1L3, CCNQ, PHLDB1, PCDHB1, VPS54, HIGD1B, CEP83, SLC10A3, ARHGAP4, COLQ, NRG2, NADK, ECE2, NPR2, HMGA2, PHF11, KLK10, GPR50, ZMYM4, MCM3AP, KLK8, ROBO4, EDN1, MIDN, MYO5A, FAM50A, PSD2, MADCAM1, KCNAB3, ALG9, ALOX12, ATOSB, GTF2IRD1, KLHL4, SMC1B, PDCD6, SUSD6, TM4SF5, PDSS1, RNASEK, CAMK2A, TNKS, PSMD1, NAA10, FAM131A, USP24, CEP57, SIL1, SPAG7, PNRC2, IL13RA1, SIK2, TPGS1, AGPAT3, MED12L, RABEP1, FBXO31, TMEM185A, SPOCK1, BCL6B, ALG3, CCR1, ALLC, CPAMD8, PAIP2, FANCG, TMEM187, PLPP2, MECP2, HTRA4, HSPA4, CHD3, ASPSCR1, TMCC2, UNC13B, EEPD1, CD68, PRDM16, DMTN, ITGAL, ZEB1, ERBB3, WASF2, SAMD4B, HMGN1, CFAP74, KLHL24, PRRG3, MTM1, RPL10, CCR3, SLC6A8, MYBPC1, KIFBP, CNTNAP1, CEP104, GDI1, TMEM132B, BGN, SLC25A35, MPDU1, SH3BP5, PRKCZ, LARP4, DCXR, DELE1, CCDC15, ACADVL, FATE1, ADAMTSL5, AKR1E2, ALOX15B, KIF5C, GDI2, NUP93, MYO18B, DIP2C, PLPPR3, CTSZ, LTF, CHDH, FGR, ABHD6, R3HDM4, SH3TC2, MLLT11, PIGV, CAMTA2, PLK5, ZFP3, FAAP20, PDZD2, TLN1, ZNF423, LAMP2, PARS2, RANBP17, ARID1A, ZC3H4, VPS51, HMGB3, ASH2L, RSU1, MROH7, ELANE, PKD2L2, FMR1NB, BRD9, CATSPERH, CHST8, LAYN, OR2S2, IKBKG, CD3D, PCDH12, DCTN4, ADGRV1, DEUP1, UBXN2B, PELI1, PLXNA3, VPS13A, WDR17, TUBB1, SLC34A3, KLK9, DKC1, TMEM52, RBM6, TANC2, DDX6, SLC9A3, C1GALT1C1, KLK7, SPMAP2, AKT1S1, IFT25, SGO2, INSM1, L3MBTL2, MACC1, PRMT2, GRAMD1C, CXXC5, SIPA1L1, MACO1, TPPP, P2RY12, HSPA2, AFF2, F8, HDAC3, PPP3CC, CCDC30, DNMT3A, TMEM196, CD5, HEPACAM, KCNT2, TCF3, CFD, WDR70, DVL3, EXT1, MYO9B, HPCAL1, C4BPA, ANKHD1, LONRF3, IGSF1, SLC25A2, TTC36, FYCO1, SLC12A7, EEIG1, CDCA5, CBLB, R3HDM1, TAF7, FBXL20, RNF14, PALLD, FAM13B, ZNF185, UBXN11, TCF12, FOXL1, AP2M1, RHOV, SLC6A14, OLA1, USP25, ATP11C, FGF22, RBM22, TNNT3, MRPL3, RAB30, SLC23A1, GNAI2, TEF, PCBD2, IGIP, SFMBT1, MON1A, LARS2, TKTL1, WNT5A, KISS1R, CTC1, CFAP20, LIPC, LRRC45, HBEGF, VPS13C, IRAK1, LATS2, PXK, PAF1, PRTN3, RAVER2, KCNIP2, GNPDA1, PCSK4, PDZD4, PDHB, PLEKHG2, PITX1, SACM1L, DAZAP1, MED29, RIN2, PCDHGB4, ELMO1, TTC22, CTDNEP1, HARS1, UBE2D2, STOX1, PLXNB3, GRM4, UBL4A, FCHSD1, SENP3, TCF20, CDCP1, HARS2, EMD, PTGER3, ANKRD16, SEMA3F, LOXL2, ATG2A, CHERP, CTNNA1, POMT1, PPIH, STK3, PURA, RNF224, POLRMT, CCDC66, IL17D, CA9, ZCCHC12, GABRA3, LIMK2, PTCH1, MRTFB, KCTD6, ZNF232, SNX7, IZUMO2, PLRG1, IL15, FOXF1, ACOT11, YBEY, GPC1, SCIMP, HCFC1, YIPF1, ZBTB1, NDST1, PSMG3, VWA5B2, ABCF3, CRY1, RAB3GAP1, CCR9, TBC1D17, OCRL, DTL, SCN8A, TMEM158, RBM5, GIT2, CDK13, SLC16A11, SLC6A3, CDC14B, PRSS57, MYOZ3, ZFP36, GAMT, SLC4A8, PCDHGC3, MYO1E, POU4F3, STING1, DIP2A, PLEKHH3, MRPL57, RAB2B, MISP, C8A, KIAA1210, PGBD2, SLCO5A1, IFT46, CD99L2, CDK12, XPO4, SSH2, KDM6B, SKA3, ATP6V1C1, VMO1, AZU1, ATP5F1D, SIK1, VAV2, ALS2CL, NDUFS7, MYH10, F9, ADAM10, PSMD2, GALNT16, PAWR, SLC26A5, CBARP, OGA, ECSCR, CALML6, GNAT1, LYN, MED26, MAGEA11, ASGR1, MAST2, PALM, EZH1, MAN1A2, IL13RA2, PIWIL3, ADCY2, KLHL27, ARCN1, RELL2, NAA20, LAMA2, FGF1, STIMATE, ASB13, CCDC127, CLDN7, GNAS, SPA17, IL4I1, NET1, SMIM9, MST1R, TRMT11, CCRL2, EHD1, HCN2, MNAT1, ROBO3, DHCR24, IFNAR2, SLC6A1, RAB10, CAB39L, WDR55, FSTL3, CYSRT1, TBL1XR1, PRELID3B, PFDN1, HIVEP3, GUCY2D, ADRB2, L1CAM, DFFB, FGF9, HRH1, PPP2R2B, GALR2, KLK11, MTMR1, ZNF512, RNF208, GABARAP, PBRM1, TEX28, SEMA6C, KIF26B, KDM1A, ATP5F1E, TTC4, TMEM8B, DNM1, SOX3, MFSD6L, MZB1, PIK3CB, HINT3, WDR44, TAMM41, IDH3G, APMAP, SARDH, EEF1AKMT1, TUBAL3, LRRTM2, SLITRK4, SLC24A3, GABPB2, ARHGEF3, STAT5B, VMA21, MCF2, TMEM160, RENBP, SCN5A, DTNB, BBX, CDC34, ZC3H7B, BRWD1, APC2, PLD2, PFN1, TIFAB, CMSS1, HABP4, SEC24A, CHRD, ELAC2, OR7D4, GRAMD1B, BRCC3, ARID3A, POLR2H, INTS1, FGGY, ABCD1, BTBD8, WEE2, MIER2, GP1BA, MINK1, CLVS1, SLTM, ATP1B4, KCNH1, EOGT, GJC1, CHRNE, EVI5, OPN1LW, TIMM13, CNGB1, INCA1, MRPL23, PHF23, CIMAP2, MICU2, SAP18, BTRC, PDE8A, ASAP1, TPM2, RAB18, NDOR1, BMI1, ZDHHC18, DND1, LCT, IFT88, HERC2, STOML2, TMEM255A, MPP1, SLC38A6, PEPD, RALGAPA2, MLLT10, NIPBL, FGF17, MBNL1, SCNM1, PDXK, OTUD1, PIK3R3, NDEL1, ADM, LCA5L, GZMM, PTBP1, PCDHB11, PTK7, FHIP2B, BSG, MBNL3, IL2RA, PNCK, TRMT6, DNAJC18, RAC3, C4BPB, MSI1, UBE2E3, ASGR2, NKD2, RANGRF, TMPRSS9, EXOC7, DOCK11, LAGE3, JADE2, MCF2L2, P2RY14, ADAM32, PCDH1, RUNX1T1, CNTNAP4, CNGA2, PIK3R6, RNF126, NEK11, LMNB2, ETF1, VPS72, PXN, MED16, CYSTM1, ALOX12B, SLC38A3, ATG7, DNAJC8, ZACN, SPIN1, EIF4A1, GABRQ, PCNT, AVPR2, NMNAT3, GNA14, ATP2B3, DLG4, TASOR2, FUNDC2, FASN, ZFP92, ZMYM6, LPCAT1, FSTL4, CDV3, DUSP9, ZFPL1, DNAJC5B, ANO4, SLC4A9, ARHGAP26, SKI, BICD1, NR3C1, SLC25A11, CDADC1, PCDHB14, ANGPT2, CD3E, TMEM25, MORN1, CCR10, FOXC2, ZNHIT2, MTHFSD, RNF167, GLTPD2, CIRBP, DNAH2, IDS, TMEM184A, PROB1, SRPK3, CHADL, F8A1, ELP5, MINDY2, HAUS7, VAMP7, SLC16A13, OTX1, DIO1, CAMK2N2, PCDHGA8, TCOF1, PIWIL2, EXOC3, ZNF831, SAR1B, XTBD1, ABHD17B, HSPA9, ZBTB18, SRSF11, EHBP1, HNRNPA0, KCNH4, GTF3C1, SPATA6, PPP1R42, GRK3, PPP1R36, CRNKL1, ENTPD6, FOXR1, PFAS, DNASE1L1, MAP2K2, ABHD12, UPK2, HTR2B, TM7SF2, ANKH, SETDB2, JAK1, CLYBL
Column: mmc2.xlsx-S8-Table_S8_Summary_of_the_potential_selected_genes_detected_in_MN_genomes
Caption: indels were found in MN and MG genomes, respectively, 9.94% of which were newfound (**Table S1**)  Document S2. Tables S1–S9

Genes (421): XRN1, PLXDC2, VBP1, ITGA7, TAFA2, TMC2, DENND6A, EIF3H, TMPRSS6, EPB41L4B, ZFPM2, RWDD2B, TMEM248, GLI3, STMN3, ADAMTS16, GMPPB, GK5, KCNJ6, RBMS1, NCKAP5, SAMD10, HESX1, SEMA6A, CBX1, CRH, FAM13C, TAFA1, POP5, NCOA1, RAD54L2, XKR4, APPL1, PAFAH2, DCLK1, MAGI1, KIAA2012, KATNA1, ERC2, NUCLEOLIN, INTS2, FSIP1, S100A14, KCNF1, MBTPS1, CD58, SLC22A4, MIP, ZBTB46, ABHD16B, GLYCTK, S100A16, GINM1, RALGPS1, ATP5ME, ARHGEF12, DUSP29, THADA, OSBPL9, GSTM2, KCNU1, HEYL, DNAH12, LRP1B, IHH, BUB1B, ZAR1L, NSF, LRRTM4, COQ9, PTPRN2, RMDN3, TLK2, UBE2H, TMEM44, SPATS2L, TOX, ASB14, LPGAT1, DNAJC1, MEGF6, ACP5, DYTN, HHAT, SLC49A3, PRKAR2A, TENT5C, SDK2, RTEL1, CTNNA3, DCAF1, PODN, NSMCE2, TTC28, CACHD1, ZNF512B, MYH6, NBEA, PIK3C2G, CCDC148, ZNRF4, MAP2, GLIS1, RHBDD1, DNAH9, PATJ, PITPNB, TLCD5, ZBTB39, ARID2, UBE2V2, C1QTNF7, MYO1A, GRIK3, REEP3, KCNMA1, GID8, RXFP2, ARHGAP32, TESC, SKAP1, HYDIN, GLCE, COPZ2, PHF7, KDM2A, ACKR5, CMPK1, KANSL1, WDPCP, ZNF800, ASTN2, GRM2, OAZ3, GPC3, RNF212, AFF4, USF3, RNF10, PLS1, PAX5, MYL5, ACSM2B, ARHGEF18, NISCH, GSTM1, KLHL13, IGF1R, UBR4, NXPE1, YIF1B, SRGN, DENND2A, COL20A1, PLPP1, LIME1, OR6C4, FRY, TAFA4, MERTK, SCN10A, MAPK15, DNAH1, EXD1, FOXP1, ARIH2, EXOC4, SPAG6, SMARCA1, ATR, FUT2, BNC2, SGK3, MC1R, IGSF3, AMIGO3, GRIN2B, TNFRSF6B, PPP4R3B, DLG2, SPTBN2, TFAP2E, SARNP, RTN3, POLR2C, SNX27, KMT5B, ZNF438, MRC2, CLSTN2, TNRC6B, FAF1, DMC1, CACNA2D2, USP16, PXYLP1, EDIL3, TPRG1L, IQCF6, TESK2, SIPA1, SLC25A20, DPP6, PCSK2, KCNQ1, DCAF12, TIA1, CACNA2D4, MAP2K4, IP6K1, TPD52L2, PIK3R4, DNAJC5, MKRN3, PLEKHA5, ARFRP1, ST6GALNAC3, ALX3, ZNF280C, ZNF827, PDE4D, NKIRAS1, VPS13D, FRMPD1, UCKL1, PDS5B, TMT1B, SNRPN, CLK1, FGF13, NUP210L, RCE1, PLAG1, TANC1, BAP1, NPTX1, NXPH1, PRIM1, STRIP1, PACS1, FLRT3, ZGPAT, APOF, MANF, TGFBR3, ZNF623, CHKA, SPRY3, SLC39A11, FEM1C, DOK4, TUBB3, FRMD4B, NIF3L1, TIMELESS, AQP7, TAC3, SSBP3, FZD5, RDH5, CACNA2D3, RANBP3L, MTMR14, ADARB1, ROR1, SPRYD4, TFIP11, WAPL, IRS1, FBXO21, GAB3, NEMP1, LRRC7, EBF2, BABAM2, DPH6, SLC25A43, NCOR2, IL2RB, PLA2G6, AHCYL1, ZNF608, DIP2B, KCNH8, CCT8, PPFIA1, ALG14, KIRREL3, TDRKH, GUCY1A2, EYA1, RPL15, NRXN2, THRB, PIP4K2A, GFUS, SNX11, RUNX2, CACNA1I, RELA, TTC29, WRAP73, FAM107A, DIDO1, MAP3K7CL, IRX1, PCDH11X, RBM15B, GPR158, RNF123, PPL, SLC29A1, CHP1, TSNARE1, STAT2, S100A13, TBC1D5, PDE6B, RPUSD2, NFX1, ZNF18, SYT1, DPYD, CACNA1D, GLS2, PPM1H, CELF3, RELN, ATP2B2, POC1A, VPS13B, MEIS1, SRF, GMEB2, CTNND2, DUSP7, IL23A, CHRNA4, TMEM184B, UBE2F, KCNH7, TENM1, FGD5, SLC2A4RG, TASP1, PAK6, FGF12, KNL1, PAN2, ERG, PPIL3, ELF4, ADAMTS19, LEMD3, SNED1, MN1, HS6ST2, TCF25, ZSWIM6, KAT6B, S100A1, DCAF6, EEF1A2, DIS3L2, PDE3A, ATP6V1A, PLEKHM3, KCND3, APLN, CCL22, ZNF804B, CLSPN, ENDOV, SPTB, CFAP61, OR2AP1, PDGFRA, BLOC1S1, FNDC3B, ATP6V0A4, DEPDC1B, HTR4, ACTR2, MYCBP2, SHANK2, PCNX3, MGMT, BCORL1, SGIP1, ASIC2, COL6A5, CIAPIN1, CTNNA2, TMEM26, KIT, CD63, PCNX1, KLHL18, DNM3, SDR9C7, NKAIN3, RTKN2, KIAA0319L, ITPR3, ASNS, SLC6A20, MACROD2, TP73, PRICKLE2, KCNQ2, MCPH1, ARHGEF16, CDHR4, CX3CL1, SNURF, RAD51, DAB1, PRKCE, SCLY, DOCK3, ARF4
Column: mmc2.xlsx-S9-Table_S9_Summary_of_the_potential_selected_genes_detected_in_MG_genomes
Caption: indels were found in MN and MG genomes, respectively, 9.94% of which were newfound (**Table S1**)  Document S2. Tables S1–S9

Paper: PMC7868925
